Paper: PMC8488107
Gene lists read by software from the paper's tables and supplementary files (Rummagene). Names were converted to human gene symbols, whatever the organism studied; row order is not kept.

Column: fcvm-08-739095.nxml--Unnamed_1
Caption: functional stability of mitochondria and reducing cell damage under the influence of injury factors (**Table 1**)  Therapeutic application of mitochondrial dynamics and mitophagyFUNDC1DRP1PINK1BNIP3MFN1ParkinOPA1
Genes (5): OPA1, PINK1, BNIP3, FUNDC1, MFN1
